Source: Rummagene, which extracts columns of genes from supplementary tables. Genes are given as human symbols even where the study used another organism, and not in the table's order.

Genes (10): C9, SLC10A7, C12orf57, SLC10A4, C2, C5, C4A, C3, C6, C7
Column: iovs-63-1-43.nxml--ID
Caption: included in the study. Molecular diagnosis of LHON carriers and patients are reported in **Table 1**  Demographics and Mutations of Included Carriers and Affected PatientsMT-ND4MT-ND1MT-ND6MT-ND4LDNAJC30

Genes (5): MT-ND1, DNAJC30, MT-ND4, MT-ND6, MT-ND4L
Column: iovs-63-1-43.nxml--Gene

Paper: PMC8802032
